Paper: PMC9804670
Source: Rummagene, which extracts columns of genes from supplementary tables. Genes are given as human symbols even where the study used another organism, and not in the table's order.

Column: MDS-37-2197-s004.docx-0-Supplementary_Table_1_Complete_dataset_for_140_patients_with_complex_genetic_HMD_1
Caption: to participate in the study, of which 14 contributed patients (Supplementary Data in Appendix **S1**)  Appendix S1 Supporting information  Click here for additional data file
Genes (15): PDE10A, KMT2B, NKX2-1, MICU1, GCH1, SGCE, SPR, ADCY5, ATP1A3, SLC2A1, DDC, TH, GNAO1, SLC6A3, FOXG1

Column: MDS-37-2197-s004.docx-2-Genes
Caption: to participate in the study, of which 14 contributed patients (Supplementary Data in Appendix **S1**)  Appendix S1 Supporting information  Click here for additional data file
Genes (16): FOXG1, PTS, DDC, QDPR, GNAO1, SLC6A3, GCH1, TH, MICU1, SGCE, NKX2-1, PDE10A, SLC2A1, ADCY5, ATP1A3, SPR
